Source: Rummagene, which extracts columns of genes from supplementary tables. Genes are given as human symbols even where the study used another organism, and not in the table's order.

Genes (12): RBFOX2, HNRNPA2B1, MOV10, MBNL2, ELAVL1, HNRNPC, DDX54, CBX7, IGF2BP2, UPF1, IGF2BP3, PTBP1
Column: main.nxml--RBP
Caption: Test: P-value = 0.0304, which indicated that pan-cancer RNCs preferred to be druggable [37] (**Table 2**)  The potential druggable RBPs in pan-RNCsMBNL2ELAVL1RBFOX2IGF2BP2IGF2BP3HNRNPA2B1

Genes (6): MBNL2, HNRNPA2B1, ELAVL1, IGF2BP2, RBFOX2, IGF2BP3
Column: main.nxml--Unnamed_0
Caption: Test: P-value = 0.0304, which indicated that pan-cancer RNCs preferred to be druggable [37] (**Table 2**)  The potential druggable RBPs in pan-RNCsMBNL2ELAVL1RBFOX2IGF2BP2IGF2BP3HNRNPA2B1

Genes (47): MSI2, SRSF1, EWSR1, CBX7, UPF1, PTBP1, AUH, SMNDC1, YTHDC1, HNRNPU, HNRNPUL1, FAM120A, WTAP, RBFOX2, IGF2BP3, ADAR, CSTF2T, FXR1, U2AF2, U2AF1, EIF4A3, DDX3X, ALYREF, FMR1, DDX54, FUS, HNRNPA1, HNRNPC, DGCR8, TAF15, MSI1, DHX9, TARDBP, MBNL2, QKI, HNRNPM, LARP7, HNRNPK, KHDRBS1, HNRNPA2B1, SRSF7, RO60, SLTM, SRSF9, IGF2BP2, ELAVL1, MOV10
Column: mmc2.xlsx-Suppl_Table_2-Unnamed_2
Caption: Supplementary Table 2The significantly dysregulated RNCs in esophageal cancer

Genes (58): SRSF7, SRSF9, DGCR8, GTF2F1, SMNDC1, EWSR1, TARDBP, HNRNPD, ELAVL1, ALYREF, YTHDC1, ADAR, KHDRBS1, SRSF1, LARP7, FXR1, HNRNPL, CSTF2T, MSI1, DDX3X, DDX54, FAM120A, HNRNPUL1, HNRNPA2B1, U2AF2, FXR2, FMR1, HNRNPU, EIF4A3, CBX7, MOV10, HNRNPM, PTBP1, TRA2A, IGF2BP3, RBFOX2, SLTM, ACIN1, WTAP, IGF2BP1, TIA1, SND1, DHX9, MSI2, TAF15, U2AF1, UPF1, HNRNPA1, QKI, FUS, AUH, HNRNPC, RBM10, IGF2BP2, MBNL2, HNRNPK, TIAL1, RO60
Column: mmc6.xlsx-Suppl_Table_6-Unnamed_2; mmc6.xlsx-Suppl_Table_6-Unnamed_5
Caption: Supplementary Table 6Dysregulated RNCs across 14 tumor types and their association with clinical outcomes

Genes (6): RBFOX2, FUS, MSI1, DDX3X, FMR1, LARP7
Column: mmc4.xlsx-ESCA-Unnamed_2
Caption: Supplementary Table 4RNCs with similar nodes function in breast and esophageal cancers

Genes (26): KHDRBS1, HNRNPA1, QKI, CSTF2T, U2AF2, TIA1, HNRNPU, MOV10, DGCR8, TRA2A, TARDBP, HNRNPA2B1, YTHDC1, HNRNPK, DDX54, MBNL2, UPF1, FUS, DDX3X, HNRNPC, PTBP1, MSI2, FAM120A, SRSF1, RBFOX2, DHX9
Column: mmc5.xlsx-BRCA-Unnamed_2
Caption: Supplementary Table 5Survival analysis of RNCs in breast cancer and esophageal cancer

Genes (34): SRSF9, ADAR, HNRNPK, ALYREF, HNRNPU, HNRNPUL1, CBX7, SRSF7, MSI2, DGCR8, SLTM, TARDBP, ELAVL1, EIF4A3, FAM120A, HNRNPA1, TAF15, SMNDC1, RBFOX2, SRSF1, DDX54, FXR1, HNRNPA2B1, PTBP1, YTHDC1, FMR1, IGF2BP2, CSTF2T, IGF2BP3, AUH, MOV10, HNRNPC, KHDRBS1, DDX3X
Column: mmc5.xlsx-ESCA-Unnamed_2
Caption: Supplementary Table 5Survival analysis of RNCs in breast cancer and esophageal cancer

Genes (37): HNRNPA1, TIA1, MBNL2, ADAR, HNRNPA2B1, DHX9, TRA2A, TARDBP, CSTF2T, CBX7, UPF1, HNRNPK, MSI2, HNRNPU, SRSF9, MOV10, PTBP1, KHDRBS1, HNRNPC, FAM120A, WTAP, LARP7, QKI, IGF2BP2, DDX54, RBFOX2, SRSF1, YTHDC1, EIF4A3, ELAVL1, U2AF2, FUS, DGCR8, HNRNPM, ALYREF, DDX3X, GTF2F1
Column: mmc3.xlsx-Suppl_Table_3-Unnamed_2
Caption: Supplementary Table 3The significantly dysregulated RNCs in breast cancer

Paper: PMC8479238
